Paper: PMC13590391
Source: Rummagene, which extracts columns of genes from supplementary tables. Genes are given as human symbols even where the study used another organism, and not in the table's order.

Column: Supplementaryfile2.xlsx-Candidate_variants-Gene
Genes (29): ANKRD23, ARHGEF40, ATCAY, CCDC157, CENPI, DTX1, ESYT1, GPRASP1, GRSF1, HADHB, LGR4, LNP1, MACF1, MAP1S, NRG2, OR4C11, PARP14, PHAX, PLEC, PRRT3, PRUNE2, SLC25A38, SMAD6, SPDYA, SV2C, TRAPPC14, WDR49, ZBED3, ZNF444
